Paper: PMC5807040
Source: Rummagene, which extracts columns of genes from supplementary tables. Genes are given as human symbols even where the study used another organism, and not in the table's order.

Column: ijo-52-03-0656.nxml--Gene
Caption: and transcriptomic analyses were concordant or partially concordant, but the other half was discordant (**Table V**)  Comparisons of the results from the transcriptomic and proteomic studiesACTG1ACTN4ALDOAANXA1ANXA3ARHGDIBCATCFL1ENO1GSTO (1,2)HSP90B1LCP1PKMPNPPPIAPRDX2RBBP4TPM1TUBBYWHAZ
Genes (12): NPM1 ANXA3 PPIA S100A8 STMN1 S100A9 GAPDH ACTB WT1 ABL1 CAT PGK1

Column: ijo-52-03-0656.nxml--Gene_name_ID
Genes (82): MCM5 BTG1 PDGFRB HOXA9 HSP90AB1 RASSF5 CAPN10 SPTBN1 STMN1 HOXB6 MYH11 PDE3B FCER1G MYC CCL19 SRGN PIM1 EEF1G MN1 RALGDS HSPA9 PRKAR1B ZNF22 S100A9 PTPRE TUBB CCL3 HSPA8 MAP4K2 IFNA1 ITGB4 RPLP0 KRAS CTSD ADRA2C NFKBIA HOXA10 KIT PXN SET CDK6 ERCC2 LTB RARA GSN PLBD1 IFITM1 PF4 MAP7 PGK1 STAT5B RHOB ENO1 ARHGEF12 HSPD1 MYB CCL5 TRADD TNFSF10 TMSB4X GAL XBP1 ADD3 CSF3R CEBPA BIRC3 KITLG B2M ANGPT1 HCK IGF1 STK4 FCN1 ATP6V0C CYP2E1 PKM HLA-DPB1 LYZ CD52 IGFBP7 ARF1 CD74

Column: ijo-52-03-0656.nxml--Corresponding_gene
Genes (19): LCP1 ENO1 ARHGDIB PKM ACTN4 HSP90B1 ANXA3 ALDOA PRDX2 RBBP4 ANXA1 PPIA CFL1 PNP ACTG1 TPM1 CAT YWHAZ TUBB
